Paper: PMC2676714
Gene lists read by software from the paper's tables and supplementary files (Rummagene). Names were converted to human gene symbols, whatever the organism studied; row order is not kept.

Column: v1.xml-Table_1-Unnamed_2; v1.xml-Table_1-Unnamed_5
Genes (6): TH, MDH1, ABCB1, PIK3C3, ADRA2A, APOE
